Paper: PMC3684359
Gene lists read by software from the paper's tables and supplementary files (Rummagene). Names were converted to human gene symbols, whatever the organism studied; row order is not kept.

Column: v1.xml-Table_1-Gene_symbol
Genes (26): ABCC2, ABCC4, ADRB3, APOB, BDKRB1, DDX18, DPYD, EPHX1, HABP2, IGF1R, IL4, KDSR, MCM5, MMP9, MSH2, PARP1, PAX5, POLG, PPP1R3A, SBF2, SLC15A1, SLC19A1, TATDN2, TNC, TNFSF8, TREX1

Column: v1.xml-Table_4-Identification
Genes (8): APOB, BDKRB1, DDX18, DPYD, EME1, EPHX1, IGF1R, IL4
